Paper: PMC5088510
Gene lists read by software from the paper's tables and supplementary files (Rummagene). Names were converted to human gene symbols, whatever the organism studied; row order is not kept.

Column: v2.xml-Table_2-Enzyme
Genes (8): ATPSCKMT, FAM86B1, FAM86B2, FTSJ3, MRM2, TMT1A, TMT1B, TRMT9B

Column: v2.xml-Table_2-Enzyme_1
Genes (7): EEF1AKMT3, METTL13, METTL18, METTL24, NTMT2, TGS1, THUMPD3
